Paper: PMC6508666 (part 1 of 2)
Source: Rummagene, which extracts columns of genes from supplementary tables. Genes are given as human symbols even where the study used another organism, and not in the table's order.

Column: NIHMS1528294-supplement-2.xlsx-Arsenite_total_protein_quant-Gene_Symbol
Caption: increase in protein ubiquitylation, which was reduced upon arsenite removal (Figures 1A and 1B; **Table S1**)
Genes (2043): SEH1L, METAP2, PYM1, SDHA, AK3, RTCA, RPL22, PAK2, IRF2BPL, HMGA1, CAPG, CALU, MYBBP1A, ITGAE, CIRBP, ALYREF, SNAP23, MYOF, STAM, EGFR, SMCHD1, RING1, PHF6, SBDS, XPNPEP1, HNRNPAB, MAP2K3, MATR3, SGTA, RBM8A, BAG2, CAP1, STT3A, THYN1, PARVA, ISOC1, PNPT1, HEBP2, TCP1, SEC31A, RPL7, RANBP3, TBCE, CHORDC1, NOB1, RBMX, ARPP19, RRP1B, VPS29, GTF2F2, COPS4, PBK, LSM14A, S100A14, TUBA4A, RRP36, MSI2, TUBG1, RPL30, XPO1, TGM2, SMC4, DYNC1LI1, CALR, MINK1, HMGB1, KLC1, ZPR1, SPR, PAPSS1, IDH1, PLPBP, HSPA4, NUP205, CSRP1, XRCC5, WDR36, ENO1, SRSF5, TUBB, RCN1, TFG, MACROH2A1, RPS10, SDHB, NUP85, RPL18, PGD, LSM7, ARFGAP1, HMGCS1, ESYT1, RPL36, ITGA6, MYH10, CLPP, NUCB1, CTNNB1, JPT1, ARL2, UBE2V1, RPL6, P4HA2, POGZ, UGDH, MRPL55, SP100, SAR1B, REPS1, RPL38, AGPS, PPIB, PRRC2A, TPD52L1, PIN4, KARS1, FEN1, CAVIN1, PLS1, LARP4B, OTUB1, YBX1, PIR, TMED5, DSG2, RBBP4, AARS1, STX12, VAMP8, REEP5, TOP2A, TIMM44, DDX23, C9orf78, PKP2, ATP5ME, DYNC1LI2, MANF, MACROH2A2, CTSB, EWSR1, LBR, EPB41L2, RO60, HNRNPD, RAB3B, DSC2, ARF1, MRPL9, VDAC3, CNOT9, TK1, PDLIM1, GAPDH, LRRC59, BROX, ATP6V1A, HMGB3, RALY, RSL1D1, RBM28, AKAP12, FKBP5, MAK16, NDUFA5, MARK2, NME1, NUDT3, KDM3B, NUMA1, G3BP2, UGGT1, TCOF1, WDR43, OXSR1, IDI1, RAB6A, NELFA, NIFK, YTHDF3, UTP15, AP3B1, CYB5R3, AP3S1, UMPS, RPA3, PNPO, PDCD11, NCBP1, MDC1, TOMM34, GFM1, RPS23, NPLOC4, AATF, MRPL57, GOSR2, GPD2, AGFG1, SRPK1, UBTF, RPS17, PAFAH1B2, PPIL3, PFKM, NSA2, CD44, ERO1A, PDLIM5, ADISSP, LRBA, RFC4, PRPF31, TIGAR, TMEM230, HDGFL2, PCNA, PPIE, ACSL3, TPR, AQR, GAMT, USP8, CPSF6, CALD1, UBQLN2, DYNLL1, KPNA1, EIF4E, PCID2, DDT, RBM26, FUS, MIPEP, CLINT1, TSR1, BYSL, SRPRB, P4HB, TRAP1, NIP7, FBL, NOP2, HNRNPK, PPIF, YWHAQ, NUFIP2, MSN, SRRT, SCAMP1, PSMA2, PSMC1, NASP, UBE2N, GSTO1, GPS1, DDX27, EIF4H, PDCL3, CKB, KRI1, RPL35A, DHPS, SNX5, UHRF1, H1-0, EEF1E1, PNN, GRWD1, ATAD3A, NHP2, TAF15, PSMD11, NAA15, CCT2, MOV10, SNRNP40, ATF1, KRT80, GOPC, EIF4G1, HSPB1, GTSF1, CKMT1A, KPNA6, RHEB, ACSL5, RPL5, SCRN1, WDR46, PTMA, SNRPC, DDOST, BLVRA, NRDC, COX7A2, ACAT1, YKT6, SART1, PDIA3, PSMA6, U2AF2, PRPF40A, MBD3, UTP25, ANXA1, CCDC124, PSME1, ERH, CDC42, TRIP13, ACTN4, ARF4, UBA6, NDUFS4, MYO6, ALDH9A1, INPP1, UBE2M, PSMA4, ARCN1, UBA2, RPN2, PFN2, VRK1, HPRT1, SERPINB9, DKC1, PDCD6IP, TBCD, MRGBP, CCDC6, PIP4K2B, ADNP, SERPINB1, RPS25, AHCY, MRPL43, DIABLO, PHGDH, ATP1A1, PDXDC1, WBP11, ECPAS, AP2B1, PSMD1, SLC4A1AP, PSMD8, PREP, PSMD7, CUL2, ACOT7, HMGB2, PSMC4, PPAT, VPS26A, NIT2, TWF1, DYNC1H1, PUM3, PGM3, MRPL12, TACO1, EIF3D, PPP1R10, HK1, RRP15, HSP90B1, NPTN, ALDH3A2, DAZAP1, AHCTF1, HSPA5, PDIA4, ADPRS, EED, TMPO, UQCRB, CAB39, ALDOC, UQCRC2, PMM2, COX7C, LRRFIP1, UTP18, IMPDH1, GLO1, UTP14A, HDAC2, DLD, TUBB4B, TRIM25, MIX23, YBX3, LDHA, RBM12, COPB1, PPP2R5D, DNAJA1, MRPS23, DNAJB11, ATP5PF, UBE2K, PPP2CA, CLPX, NLE1, AP1G1, SRSF4, NEMF, SF3B1, DDX54, ESYT2, ATP2A2, THOP1, RAD23B, ACIN1, PSMF1, DSTN, ACADVL, ARFGAP2, EFTUD2, COPG1, SSRP1, IDE, NOLC1, FDPS, RTF1, GATAD2A, CAMK2D, ESD, DYNLL2, HNRNPH2, H3C15, PHF5A, UFC1, TPI1, PRDX6, TCEA1, SNX9, DDX41, ARHGAP12, ATP5F1A, SMARCD2, C1QBP, PARP4, PFDN4, NDUFA10, LARP4, TPM2, DHX15, EIF3G, ARIH1, ANP32E, DBN1, EIF3M, DDX47, PDCD6, BLMH, EDF1, ARHGAP18, PEBP1, GRSF1, DNAJC19, PRKRA, MRPL38, UCHL5, NCOA5, PEX14, MRPL22, SDAD1, NUP98, LSM6, HSPH1, CTSD, TPT1, RPL13A, EPHX1, CAND1, PRPF4, TSG101, PDAP1, SFN, NUP35, PPP1R12A, RBM15, IQGAP1, NAP1L1, SMARCA5, ALDH1B1, GRB2, NUDC, TOP1, RMDN1, FASTKD4, AHCYL1, IGF2BP3, CAV1, LGALS3, MYO1B, EMC8, UTP20, THOC2, TECR, ANXA7, ACYP1, PPID, SNX3, ERAL1, TXN, CLTA, SSR1, MYH9, HSD17B4, RIDA, CSE1L, GTPBP10, GTPBP4, GDI2, ATP1B1, THUMPD3, RPAP3, DPYSL3, RRM1, RPL32, CCT8, HSDL1, UFM1, ATXN2, GRPEL1, RBBP5, HSD17B11, RPL7L1, RPL27, ATG3, DPP3, UBE3A, SEC61A2, PPIH, RPS24, AIP, BZW1, NUP93, KHSRP, ALB, NRF1, NSUN2, SCFD1, AIMP1, RPS3A, NELFCD, GORASP2, PTBP1, SPTAN1, MRTO4, SYMPK, SLC25A3, PHB2, GART, LUC7L3, SERPINB5, CSTF2, DIS3, PLEC, TOMM70, AKR1B1, HNRNPU, ACOT9, GMPS, SRSF7, H2AZ2, PABPC4, WAPL, RPL10A, PSMD13, SNRPB, GCN1, MARCKSL1, NUP50, COX7A2L, RPL8, TMA7, TMX1, SLC25A1, MRRF, FLNC, EEF1D, PHB1, CKAP5, DDX56, MAGEB2, EIF4G2, SSB, IDH3B, PSMB2, SRRM1, WDR18, DYNC1I2, TFIP11, THRAP3, GTF3C3, OLA1, NSFL1C, SLC25A5, RNMT, GLOD4, NIPSNAP2, MSH2, PSIP1, RUVBL2, SERF2, DDX20, P4HA1, SUMO2, HYOU1, EEF1A1, PSMB7, S100A4, RPL31, GINS3, RPLP2, MTPAP, EARS2, UROD, PSMB5, AGL, KTN1, PSPC1, PPP5C, PCBP2, UPF3B, RPL28, ATP5F1B, TXNDC5, TUFM, ZC3H15, RPL27A, RAB1B, SUPV3L1, PSME3, UBFD1, RPL35, PRRC1, DHX29, KPNA4, DYNLRB1, RAB10, FXR1, MRPS22, ABCF2, CTNND1, SFPQ, RAN, MISP, NCKAP1, IL18, ME2, NAPRT, MAOB, CBFB, HMGA2, APEX1, GAR1, TCF25, MT-ATP6, CCDC86, PSMD4, LASP1, BRIX1, MRPS7, SHTN1, PNISR, CTTN, ME1, TDRD5, FXR2, UQCRC1, IDH2, MRPL13, PYGB, PWP2, MRPL11, TJP1, CNDP2, DLAT, POFUT1, USO1, PDIA5, PSPH, UBE2T, COPE, S100A10, SLC3A2, HSP90AA1, DDX46, SMARCC2, SPTBN1, SNU13, CCT7, MTAP, HNRNPL, MCAT, WDR12, HMOX1, TXLNA, ACO1, EML4, RAC1, BCAS2, HAT1, EIF4A1, STRN3, GNA13, NOL11, USP39, CPNE1, FARSB, TMSB4X, GAA, CBX1, CHMP2A, TPM4, PKM, DNM2, TARDBP, SFXN1, CKAP4, BAG6, NOP58, NXN, GNL3, ILKAP, PRPSAP1, ARF6, TPD52L2, SETD3, EXOSC6, RPS9, CLPTM1, EFHD2, ENAH, SLC38A2, H1-10, CDV3, NPM1, RAB5B, SUB1, SRP68, DNAJC2, TERF2, CTU2, LMNB1, PSMB4, MYO1C, VAMP2, RPL18A, SRP19, MDH1, COX5B, RPLP1, ACAD9, IPO9, MAP4, RAB11B, SUCLA2, ADSS2, FKBP3, ECI1, CHD4, SLC25A11, HP1BP3, PARK7, PRKAR1A, COPS8, TIMM50, AGK, MTHFD2, HSPA9, GSS, EIF4A2, PCNP, CYCS, SRP14, PGP, NAXE, DFFA, RPL36AL, ITGB1, PPP1R9B, RDH13, CEBPZ, PRSS1, UBA3, POLDIP3, TKFC, ZC3H11A, NLN, EIF3B, C12orf57, PSMD12, NOP14, USP5, RPS8, NUCB2, IMP3, RPL24, PPP1CA, WDHD1, ADH5, POLR1A, TIAL1, KIF5B, DDX18, MPST, TMCO1, SUPT16H, YWHAB, LONP1, ITGA3, ZFR, PRMT1, IPO4, HEXB, RBP1, F11R, FLNA, CYP51A1, SEC24C, RPL37A, CXADR, SDF2L1, LSM4, PSMC5, RBBP7, POLR2A, UNC45A, DSP, RANGAP1, DIAPH1, MOGS, MSH6, NOL7, PNP, NOP16, OPA1, LDHB, MRPL19, NENF, PFDN5, DTYMK, RPL29, MRPS35, MTHFD1, TRMT1, MRPS27, SUGT1, UBA52, UPF1, RPL10, DDX42, CALM1, MRPS25, MRPS15, ATXN2L, ABCE1, HSD17B12, EXOSC2, ANP32A, GSTK1, MTHFD1L, BOP1, PPP2R2A, UBE2D3, DNTTIP2, PDXK, PPFIBP1, DRG1, SH3GL1, RPS5, TCERG1, MRPL21, MKI67, RPS12, EIF3I, CAPZA2, SEPHS1, GPHN, SND1, AP2M1, MLEC, SCD, ARHGDIA, KRT18, PSMB3, SPATS2L, UGP2, TALDO1, STK24, PA2G4, SRSF11, MAPT, MT-CO2, RCC2, RPS21, RGS10, RAB14, RPRD1B, EIF2A, SF3B3, RNF40, PRDM2, NDUFB10, SSBP1, TXNDC12, NDUFAF2, SRSF6, MRPL1, HSPE1, AIMP2, VCPIP1, SEC23A, RPL14, ACSL4, LEO1, SF3B5, ATP5MG, PDE12, ARL1, RPP30, PFKL, HNRNPF, HSPD1, MRPS2, SMU1, TMEM263, ECH1, NAT10, EEF2, MAVS, POLR1C, NELFB, ARL3, RRM2, PRDX2, IMPA1, SH3BGRL, PLK1, NMT1, RPL19, NCBP2, COPS7A, JUP, PPA1, RRAS, LRRC47, ALDOA, DNAJB1, CRKL, SUZ12, HACD3, PRDX4, CHMP4B, RAP1A, BCAP31, PACSIN2, RPS27L, CAPN1, TKT, SMC3, RPS15A, CAD, ANP32B, ALCAM, ILF2, LIG3, PPP2R1B, RFC2, FECH, SNX1, PLIN3, CDK2, HADHB, PAFAH1B1, CA2, LYPLA2, CDC73, RER1, CARS1, ACTR1A, G6PD, SSU72, EIF3J, SPAG9, PXN, PCBP3, PYGL, TBC1D24, ATP5MJ, NEDD8, IFT27, ENOPH1, NXF1, VASP, PPAN, PTPN1, ACTR2, DDA1, SF3A3, ETFB, TUBA1C, CTPS1, HNRNPR, EIF2S2, UFD1, PGM1, RPL13, PARP1, GMFB, CCT5, SON, NT5C2, CYC1, RPS19, HNRNPA2B1, ELAVL1, RPS3, NDUFB11, CPD, NUCLEOLIN, GFPT1, ENY2, RAP1GDS1, STIP1, HLA-B, RBM39, HACL2, SMC1A, BSG, HTATSF1, NUP133, CHAMP1, RRBP1, MCM2, HDGF, CAB39L, UBE2H, MTA2, PALLD, FAU, RPS6KA3, PSMC3, PELO, NAPG, DCTN2, AK2, TBL3, ZNF326, DOCK9, ATOX1, DGLUCY, RBM17, ADIRF, PPCS, AIFM1, LLPH, NUP210, SPCS3, EIF2S1, ABHD14B, RPRD1A, ANXA6, CBX3, COTL1, NHERF1, HSDL2, SNRPD2, PFDN6, EIF2B1, APMAP, SMNDC1, PPP4R3A, ATXN10, SRSF9, LSM12, OGT, PDHA1, SET, AKAP8, EIF3E, EEF1G, MCM4, TSNAX, TARS1, RNH1, YWHAG, SRP54, MRM3, MOB1A, RPL15, PTPN11, SYNGR2, PPP3R1, OSBP, PARN, LUC7L2, CDK5RAP3, RAB35, CSDE1, AHSA1, CFAP20, NUP155, GOT2, SAFB, CACYBP, PSMA3, LANCL2, RPS27A, GATD3, EIF5A, PGRMC1, EIF2B2, MAD1L1, REXO2, TPD52, PFN1, RNPEP, GALM, ATP6V1B2, SERPINH1, MTA1, SRSF10, ATP5F1C, APEH, LYPLAL1, MYDGF, YWHAZ, DDX52, DPM1, LSG1, TSC22D1, POLR1E, RECQL, C11orf68, POLR2L, SMARCAD1, NPEPPS, TRIR, TCEAL4, PTGES3, TNPO1, YWHAE, ESF1, PDS5A, EPS15L1, CNOT1, WRNIP1, EIF1AX, EMD, LRPAP1, EXOSC8, GNA14, NUP37, ELAC2, TTLL12, TES, NOP56, AGO2, ADSL, PSMB1, DDAH1, DNAJC7, GMPPA, TXNDC17, MRPL2, TRIP10, KRAS, SULT1A1, EZR, PDHX, MRPL48, ITGA2, RPL11, EEF1A2, ALDH18A1, UFL1, COPG2, CTNNBL1, RAB18, GTF2I, GCLM, CARHSP1, STAU1, RCL1, STRAP, SARNP, RNF20, ACBD3, ILK, PAF1, CSNK2A1, CAPZA1, SNRPA, COPS6, ANXA11, HDHD5, ASNS, ADAR, NDUFB3, UBA1, APRT, RALA, PSMC2, RBM33, TAGLN2, ANXA3, BCL10, CD2AP, IK, CNOT11, TRIM47, SLK, ACOT13, PLCB3, UBR4, HNRNPC, CANX, TLN1, AP1S1, HMGN2, TRIM72, RPL23A, TST, RPL7A, CCDC47, LAP3, PSMA5, HNRNPDL, PDIA6, CUL4A, RPE, VCL, NUDT21, MTCH2, ARFIP2, COPS5, DHCR24, DDX6, DRAP1, CYRIB, CDK11B, COPZ1, HSD17B10, FAM3C, SMARCE1, NDUFS5, ALDH1A3, PTPN2, PRPF3, MVD, DDX21, RPLP0, KIFBP, RPL36A, CCNB1, ACP1, DHFR, DEK, AKR7L, MRPS28, NANS, COLGALT1, KLC4, FAF1, KRT19, PMPCA, HSPA14, RAB7A, NT5DC1, MCTS1, EIF4B, TMED9, ELOC, LAMP1, HNRNPA1, PPA2, TBCA, API5, RPS16, HMBS, GSR, NUP54, PITPNB, ATP1B3, WDR3, PPP2R1A, EMC2, DIDO1, TSLIG3B, DDX3X, DNAJC9, NPC2, BRK1, SF3B6, ACACA, SF1, DNAJA2, PPIA, MRPL28, PGK1, ABHD11, ERLIN1, CELF1, CCAR1, IARS1, FASN, LTA4H, EHD4, RPL22L1, DDAH2, PRMT5, ACTN1, CDC5L, PUF60, RPL37, HNRNPA3, CPNE3, EPRS1, ANXA2, RABGGTB, RPS4X, MDH2, CTBP1, BAZ1B, SART3, TSFM, DHX9, MAP2K2, EDC3, HNRNPUL2, MAP1S, NUP153, MAPRE1, RANBP1, CAPNS1, IPO7, DARS1, GBF1, SKP1, NDUFS8, PSMA7, POLR2C, OGA, HEATR1, DAP3, ZNF638, PABPC1, HLA-A, MTPN, CTBP2, PLAA, ERI1, ITPR3, CHTOP, MRPL3, OCIAD1, PUM1, PSME2, ESRP1, HMGN1, BZW2, UBE2O, PRIM2, ANXA5, RBM4B, AK4, MAP2K1, PSMA1, DIMT1, MGME1, SHMT2, DBR1, PES1, DDX19A, FDXR, PAM16, HNRNPM, ANXA4, OSBPL10, PTRH2, WDR82, SARS2, GLRX3, RFC1, ALDH7A1, MAT2A, UBE2L3, DNAJB4, TRMT1L, TXNRD2, PPP4R2, ELOB, TIMCC, GPI, NDUFV1, IGF2BP2, DBI, NAE1, CSNK2B, BMS1, CCAR2, MRPS26, PRDX1, DCTPP1, OAT, SNRPF, BRD2, HDAC1, EIF5B, ATP5PB, ASPH, AP1B1, ZYX, GNPNAT1, LGALS1, COX5A, BAG3, P3H1, ASS1, RAD23A, RTCB, LTV1, PFAS, HECTD1, TRIP12, SNRPB2, PTGR1, PITRM1, AFG3L2, ITGB4, EIF3F, PYCR2, S100A16, NUP43, SCP2, ATP6V1C1, LIG1, RAB1A, KHDRBS1, TBL1XR1, TPP2, CSTF3, SF3A2, CYFIP1, NDUFA6, GLUD1, RBM14, BANF1, DECR1, FANCD2, TUBB2A, PABPC5, B2M, POR, RCC1, ATP6V0D1, GET3, SLC25A10, WDR75, PTER, VBP1, HSPA8, ACLY, RHOT1, NDUFB1, RPL26, PPIL1, RPN1, BPNT1, FLII, AP2A1, ABHD10, MVP, CFL2, AP3M2, USP14, USP10, TPM3, DDX39A, UBAP2, AP1M2, RPL23, NOC3L, OXCT1, SMS, SRRM2, DDX17, PTPN23, FSCN1, MRPL45, NUP62, TIPRL, DLST, CISD1, HSPA13, SCYL1, UCK2, XRN2, RSU1, SHMT1, SEC22B, PSMD3, FARSA, VTA1, OGFR, KPNA2, NDUFS3, HSP90AB1, SURF6, CNN3, NDUFA9, DDX39B, NOMO1, FHL2, H2BC12L, NOC2L, GANAB, LARP1, CLTB, XRCC6, CORO1B, CUL4B, CNN2, RDH11, LSM14B, RNPS1, RPSA, TOX4, KRT8, RACK1, RPL21, PAICS, ETF1, ETFA, RDX, RARS1, GOT1, SCPEP1, UBE2G2, EXOSC10, SLC7A5, ACOX1, DDX24, SLC16A3, ARF5, SMPD4, ATL2, PYCR1, PCMT1, NUDCD2, CAPZB, MTHFS, PSMD5, EIF3L, PRPF19, S100A11, FAM50A, CRYZ, AHNAK, FAF2, RPL3, HADH, RBM25, ALG5, FIP1L1, RPS20, MYL6, CNPY2, SEC23IP, IST1, RPA1, RBM34, SAP18, CLNS1A, RPUSD2, IDH3A, FH, RLIG1, ITPA, FUBP3, ATL3, ATIC, ZC3H14, SLC1A5, GGCT, MTDH, TOMM40, SLIRP, LIMS1, PPP6R3, RAC2, RPS14, YLPM1, RPS26, TIMM13, SAMHD1, MCM5, ATP5PO, EIF5, ACTC1, DHX30, C1orf174, SURF1, SDSL, UBE2I, BAIAP2, STOML2, YARS1, PRPF38B, COPS3, IPO5, CCT4, CLTC, EPCAM, VCP, EIF3CL, ATP5PD, TFRC, RPS6, GLS, MRPS31, THUMPD1, EIF2S3, SPATS2, MRPL34, ACO2, RRS1, COIL, LETM1, TRIM28, HINT1, KIF2A, DNAJC8, G3BP1, DCXR, RPS13, BCCIP, UBLCP1, H4C1, MRPL53, GFUS, POMP, HIBADH, PSMD2, LAD1, POLE3, RRP1, USP7, SNW1, RAB8A, UBAP2L, HNRNPA0, TPX2, PCM1, GYG1, HNRNPH1, GIGYF2, PGAM5, CAT, NAA50, TRA2B, CAST, VAPB, NUDT5, LARS1, ROCK2, BTF3, POP1, U2SURP, COXFA4, LRPPRC, S100A13, PDLIM7, RPL34, NSF, SH3KBP1, PRKAG2, PABPN1, SNRNP70, CBX5, NUP107, FUBP1, MAT2B, ERP29, MCM6, GDI1, ISYNA1, RTN4, NACA, ITPRID2, XRCC4, MRPL37, SF3A1, EBNA1BP2, SYNCRIP, NAP1L4, PTMS, RBM12B, PTCD3, FOXK1, LMNA, LARP7, HSPA1A, PLOD1, ELOVL1, PDHB, ZC3HAV1, CS, HNRNPUL1, ACAT2, GNG12, FTSJ3, HARS1, PGLS, ADD1, MAGED2, DDX5, LSM2, ALDH2, EEA1, ABCF1, SLC25A6, PRPS1, MRPL46, RPS18, DBNL, ATP5F1D, CWF19L1, EPHA2, TXNL1, SF3B4, NME2, COA6, HDLBP, EHD1, GNB2, KPNB1, PFKP, LMNB2, ILF3, PFDN1, KIF21A, H2AX, PKN1, DHX38, RTKN, CDC37, MRPL47, ACTR3, SLC39A14, MTX2, NARS1, NAMPT, IMMT, PFDN2, CIAPIN1, EXOSC9, YTHDF1, SSR4, EIF1, RPS7, RPS27, RPF2, COPB2, EIF4A3, PRIM1, SUCLG2, CTH, SAE1, DENR, PPP3CA, SMC2, SNRPD1, PSAT1, SLC2A1, STXBP2, NUTF2, GDA, RPL4, MBNL1, PRDX3, STAT1, COPA, RPS11, PTK2, FABP5, USP11, UQCRFS1, SUPT5H, CMBL, GPKOW, HUWE1, AK1, GNPDA2, CHCHD3, EEF1B2, SRI, CUL1, EXOSC5, HM13, PPME1, DDX1, H2AC12, SGPL1, FAM114A2, TOP2B, IKBIP, RPL17, GSN, ELP1, MORF4L1, SORD, VPS35, CORO1C, GCSH, ARPC4, CMPK1, TRMT10C, VDAC1, POLR2H, NAA10, GEMIN6, AASDHPPT, DNMT1, LAMTOR2, UBE2S, AHSG, CCT6A, LZIC, ACTBL2, WDR5, CPSF7, HNRNPH3, TOMM22, LZTFL1, KIF4A, HGS, POLR2E, DNAAF5, CTSA, GNG5, SNX6, RUVBL1, NAF1, PRPF6, PACSIN3, NUCKS1, CISD2, CSNK1A1, TXNRD1, MCM7, RPS2, NEK9, SOD1, PDP1, MRPS17, SUCLG1, RPL9, SERBP1, DHRS7, MYG1, PRPF8, NSDHL, PUM2, MCM3, NUDCD1, VAT1, RAB5C, RANBP2, DNM1L, CRABP2, RPL12, TAX1BP3, SNRPD3, AKR1A1, MARCKS, CPOX, CFL1, DCAF13, HCFC1, WDR1, CUL3, TMOD3, VDAC2, SMARCA4, FKBP4, TUBB6, CDK1, TMED10, ATAD3B, LYAR, EDC4, ACTL6A, GRHPR, SNX2, YWHAH, COPS2, SLTM, PRRC2C, TMEM214, GTF2B, HMOX2, ACADM, PPM1G, SAR1A, ATP2B1, CHMP1A, TWF2, FAR1, GGH, QRICH1, SLC25A24, GEMIN5, SMN1, ECHS1, MAPK13, H1-2, PSMD9, GSTP1, SNRPA1, MTREX, TBL2, VPS4A, RCN2, BUB3, NFU1, GTF2E2, CRK, PRKDC, STMN1, LIMA1, SRM, MAIP1, ANKMY2, MRPL41, PEA15, MRPL39, PRDX5, CTNNA1, CAPRIN1, PUS7, PAPOLA, DPY30, C8orf33, PPP1R8, PRKCSH, PSMD6, RPA2, PGAM1, NDUFS1, GSPT1, ARPC1B, EML2, MRPS16, COX4I1, EIF3H, MYCBP, CHMP2B, SKIC8, SRP9, CSTB, NCAPD2, BCLAF1, FLYWCH2, CLIC1, PBDC1, PSMC6, RTRAF, EIF3A, VAPA, MAGOH, EIF2AK2, PMPCB, DCTN1, KPNA3, ATAD2, POLR2B, RPS15, POLR1D, PSMB6, NQO1, PRKACA, EPS8L2, AP3D1, ARHGAP29, PDCD5, ACADSB, FLNB, MYL12B, PCBP1, YTHDF2, ZMPSTE24, NONO, TUBB4A, PTGES2, CAPN2, AAMP, SNRNP200, ARFIP1, ST13, DDB1, TSN, HSBP1, FAM120A, GNPDA1, GAPVD1, PSMD14, VARS1, DPYSL2, VAMP7, MRPL16, SRSF3, SQSTM1, HADHA, CCT3, NRBP1, PLS3, KRR1, SRSF1, GTF2F1, SF3B2, ACTG1, IARS2, RAB2A, ATRX, ABCD3, HPCAL1, SRP72, RRP12, UTP6, CNOT3, IMPDH2, HARS2, HYPK, WARS1

Column: NIHMS1528294-supplement-2.xlsx-Arsenite_diGLY_quant-gene_symbol
Caption: increase in protein ubiquitylation, which was reduced upon arsenite removal (Figures 1A and 1B; **Table S1**)
Genes (652): YWHAE, SAP18, PPP4C, NME2, CUEDC2, ITGA3, PCBP2, FBL, CCDC71L, UTP4, SLC7A5, ZFP36L1, LMNB1, LRRC59, PKP4, DDIT4, HSP90AA1, MTAP, NACA, NSFL1C, CSNK2B, UBXN1, MYL6, RNH1, LDHA, PPP2R2A, MCM4, ANXA1, CDC50A, EPHA2, ADAM9, RPL13, UBR5, PABPC1, XRCC6, GNAS, EIF4A1, GINM1, PSMC1, PCM1, CBX1, GTF3C4, SLC6A8, RAC1, H2BC14, AKR1B1, SMC1A, ILRUN, OSBPL3, EIF3E, RNF114, RABGEF1, LAMTOR1, DDB1, YWHAQ, GJB2, EPS15L1, COPS7B, IGF2BP3, RPL27A, GNAI1, CDC123, TIMM8B, CEP131, CLUH, PSMC3, LOXHD1, CDC20, ATAD1, AHCY, NISCH, PSMD7, CSNK1G3, ENO1, ITSN2, SLC16A5, YWHAB, RAD23A, NHERF1, TRIM25, MSN, UBA52, NUFIP2, PPL, PGK1, FDPS, ERH, HSPH1, ACTR2, RPL9, RHOBTB3, CBX3, RPL15, RPL4, LTA4H, RAN, EPN1, RPL28, PTK7, NOC2L, TPI1, NRAS, SAAL1, PLD2, IFNGR1, HDAC2, BAZ1B, CAVIN1, SLC7A2, RPS2, PSMD1, SLC3A2, HIVEP1, LMNA, VPS45, APEX2, EZR, TMPO, DCAF5, MKI67, PSMD10, KPNB1, KHDRBS1, DHX9, PSMC6, CD44, INTS7, ZDHHC20, SLC7A11, OTUB2, MYO6, RAC2, RBMX, PIP5K1C, MFAP3L, PFN1, VANGL1, GPI, AKAP12, DNAJA1, MX2, HDAC11, COPA, AHNAK, SF3B2, RPL18A, SLC43A3, NCKAP1, UBFD1, ITGB1, ABCC3, MCM7, DRG1, RABEP2, CPOX, VCP, PSMD2, SMARCC1, CTNND1, UBQLN1, DYNLT1, GNAI3, CCNA2, RNF168, ATP13A1, ZPR1, CCT3, PTMA, ARL6IP1, STIP1, EIF3CL, ITPRID2, PSMA2, RPL5, DCUN1D1, ADRM1, NPDC1, DYNC2H1, BCL2L1, FBXO6, USP3, FKBP4, TOP2B, VPS16, YBX1, PPP2CA, HNRNPD, HNRNPC, GNA11, PSMA1, RPS3A, UBE2O, C3orf38, LSS, HAT1, TOLLIP, ILF2, BAG6, PTPN23, NGLY1, CFL1, PEBP1, CCT7, SLC16A1, SLC20A1, PSMB5, MCM6, F2RL1, EAPP, ZFTRAF1, TMEM59, NUB1, CUL9, FN3KRP, CSDE1, CAV1, TKT, ABCC2, NUP155, TMEM230, VAMP8, TRIM28, SRSF7, SNU13, MACROH2A2, UBXN7, SQSTM1, OCLN, AP2B1, SLC45A1, UBE2N, PRMT5, NOSIP, DHRS3, ATXN3, CLDN7, CUL5, NEDD8, WDR6, PAN2, GPS1, PRKDC, NBN, UBE2T, CCT2, SEC62, TUBB4B, PSAT1, CNP, PSMD4, UBE2K, SCAMP1, STEAP3, PSMD8, HNRNPA1, TCAF1, MERTK, BIRC6, PBRM1, RPS13, FAF2, SLC6A17, PDCD6IP, HMGA1, USP5, ADAM10, HUWE1, PSMA7, CYB5R3, VDAC2, TSR3, RACK1, CBX6, HIF1AN, NUP85, ATP2A2, S100A10, PSMB1, YWHAZ, PLEC, POLR2B, LMNB2, RPS20, PFN2, NAA15, CYB5B, CLIC1, ELAVL1, SCN5A, SRP72, NDFIP1, RAB11FIP5, RPL7, CDK1, ATXN10, UBA1, CD320, RRBP1, SFN, ANXA2, SLC1A5, PSMC5, DDR1, HSPB1, MIB1, HAS3, PLK2, ATP11A, NUP98, PSMD5, PRDX1, UBE2L3, CDK5RAP3, UBXN4, SH3BGRL3, ALK, UBE4B, SLC2A1, RPS16, EIF3A, TDP2, PIEZO1, RPL11, HECTD1, STARD7, LYPLA1, PRKAR1A, CCT8, XRCC5, NUTF2, WLS, GAPDH, PHLDA1, ABHD2, MFN2, ABHD17A, SGTA, VAPB, FAF1, TRIM26, TPR, ARHGAP12, RPS4X, TNPO1, RPS17, RPL23, SRSF3, SLC38A5, TPM2, BUB3, CAPN15, MORF4L1, RPS27A, SPTLC1, RPL10, PKM, H1-0, STAM2, ITCH, PCNA, WRNIP1, EPCAM, BUD23, COPG1, LSG1, AMBRA1, CDC42, ATXN7, RPL6, ITM2B, CLDN3, EEF1A1, SELENOS, CAD, HK1, EIF2A, UBXN8, ARL8B, UTRN, DNAJB6, PI4KA, UBE2C, ELFN2, UNG, ABHD3, ACP5, VCL, NDFIP2, VDAC1, NME1, ATP13A3, MACROH2A1, LARP1, RCBTB1, RPL3, TALDO1, HNRNPF, EHD4, TRIM65, CCDC185, NFXL1, MMS19, SLC19A1, IMPDH2, MYSM1, ATP1A1, HNRNPK, CHPF, H4C1, PPP2R1A, CYB561, GPRC5C, PSMD3, APRT, ADGRG1, SLC38A2, JAK1, SLC39A14, SRPRB, PPM1G, MPZL1, HGS, NASP, MORC3, CAVIN3, NUP107, UBTF, SLCO4A1, KRT8, AIPL1, EEF1D, MET, PCLAF, H3-3A, CCNB3, BAG2, H2AX, SP140L, TSPAN6, UBE2D3, RPL19, EML3, MYH9, GMPS, KRT18, JOSD1, NPM1, LRBA, STX12, NONO, PABPC4, TXNL1, KITLG, CDCP1, PCBP1, TTN, AP4E1, FAU, VDAC3, HNRNPM, RPS8, GOLGA7, USP7, NUP133, PIP5K1A, PSMC4, FAN1, ARPC5, PSMA4, EEF2, PCDH1, XPC, H2BC11, CCDC50, TBCB, STMN1, PDP1, KMT5A, LSR, RPLP2, H2AZ1, TUBA1C, ILF3, ZFYVE16, SMARCC2, H2AC12, HMGN2, YES1, ACSL4, IGF2BP2, EXOC7, MARVELD2, DDI2, RPS21, UTP15, KRAS, GDF6, USP22, DSG2, IRF2BPL, ACTB, G2E3, STAM, H1-2, RPL26L1, EDF1, TAP2, CACYBP, PI4K2A, PSMC2, SLC29A1, PHGDH, UCHL5, RSF1, HSPA8, S100A14, DLG1, RAB1B, WRAP73, PSMD14, CSTF2, RP2, AUP1, TOMM7, SMC3, SET, SUFU, PPIA, ALDOA, RPL18, CCT6A, PMM1, SLC12A2, ANXA3, PTBP1, DCBLD2, TRIP12, RDH11, RPS10, PRPF40A, KCTD10, RPS25, UNC45A, S100A13, UCK2, NUDT21, EIF3I, HM13, EPN2, H2AC20, PAPSS1, PGAM1, MVP, ACTC1, RAD18, ST13, RPS24, L3MBTL3, PSMA5, TMUB1, AAMP, USP25, CAPZB, ALDH1A3, ETNK1, PSME3, NAA50, ETF1, HSP90AB1, CNNM3, GSTP1, NXN, ABCC4, TUBB, SLC9B2, LDHB, PRXL2B, ANKRD13A, ABHD4, PGD, CCT4, ZUP1, TCERG1, DSTN, CMIP, S100A6, TRIM47, FASN, SPOP, GTF3C3, RPL35A, RPS3, YARS1, TXNDC17, PSMA3, SLC16A3, RPN1, PRPS1, RAD21, OGT, ATP2B3, ZFYVE28, IQGAP1, ITM2C, ACLY, ABCE1, VAT1, SUMO2, MYOF, RPLP0, TOM1L2, RHOA, REEP4, TCOF1, VPS13B, HIP1R, PRKAG1, SKP1, HSPA1A, RPL24, RPL17, LIN7C, USP14, TMSB10, RPL8, TOM1L1, CPT1A, RAD23B, DDOST, MYC, TERF1, SYNCRIP, SAE1, TPD52, WDFY4, DCAF7, LBR, UTP3, EWSR1, KIDINS220, PYGL, ARL2, DAG1, RPL7A, PSMB3, PCDHAC2, RPL30, ARF1, CYRIB, RDX, ZNF850, SCAMP3
